Gene lists read by software from the paper's tables and supplementary files (Rummagene). Names were converted to human gene symbols, whatever the organism studied; row order is not kept.

Genes (522): MSH3, SDHA, LRP1B, BCL6, MYCL, H3C11, H3-4, SPEN, NFKBIA, HNRNPK, MAX, PPM1D, RPS6KA4, CD274, CTCF, PIK3R3, BCL2L2, CHD2, PHF6, ARFRP1, MAPK3, PRKDC, STAT4, PTPRD, TOP1, MYB, GRM3, PIK3C2B, TSHR, MLH1, CDKN2C, SRC, TP53, CUL3, FANCG, H2BC5, MST1R, VTCN1, EPHB1, FANCI, AXL, PPP2R2A, ATR, H3C6, CUX1, ETV5, RAD21, STK40, FGF9, PIK3CG, SUFU, PTPRS, FGF23, ERG, ATRX, PIK3C3, PGR, PPP2R1A, PRKAR1A, RAD54L, PTEN, NTRK3, PIK3R1, U2AF1, VEGFA, PIK3CA, CHEK1, FGF7, MPL, RPTOR, RNF43, ABRAXAS1, DNMT3B, TRAF7, EPHA5, FGF8, EIF4A2, B2M, ZBTB7A, BCORL1, PARP1, HSP90AA1, TET1, CASP8, BAP1, SH2B3, LATS2, CDKN2A, MEF2B, ZBTB2, PHOX2B, KRAS, AKT3, SOX17, FOXO1, CDC73, SMARCD1, ARID5B, MYD88, XPO1, TMPRSS2, FLT1, TCF7L2, ASXL1, LAMP1, SNCAIP, ROS1, SMAD2, RAD50, MAP3K13, CDH1, ERCC3, TGFBR1, ETV1, IRS2, CARD11, CTLA4, NF2, PAX8, EML4, FGF6, MUTYH, CCNE1, E2F3, BRAF, CHEK2, GATA3, MAP2K2, H3C14, SLIT2, STAG2, IKBKE, MAP2K1, MALT1, DDR2, KEAP1, KAT6A, CDKN1B, FGFR4, NOTCH1, SMC1A, KMT2A, FLCN, PRKCI, KMT2B, SDHB, AMER1, ERCC5, BCL2, KDM6A, NAB2, NBN, SMAD3, VHL, STAG1, LYN, FGF2, FGF3, TFE3, FH, ATM, HLA-C, JAK1, TSC2, RICTOR, EPHA7, MLLT3, H3C2, AXIN1, FAT1, DNMT1, MRE11, NRAS, IL10, PDGFRB, KEL, FOXL2, FANCC, DCUN1D1, NRG1, PAK5, BCL2L1, PIK3CD, FYN, SMARCA4, JAK2, ACVR1, PDGFRA, TENT5C, ERBB3, DNMT3A, PIK3C2G, H3-3A, ARAF, SH2D1A, ZNF703, FGFR2, IRF4, WT1, EWSR1, BLM, ABL1, DHX15, CDK6, LZTR1, GABRA6, EGFL7, H3C10, TAF1, RUNX1T1, H3C13, KDR, HRAS, ALOX12B, PMS2, RUNX1, KIT, INHA, BARD1, RANBP2, BRD4, NFE2L2, BCL2L11, TCF3, H3C12, EIF4E, FOXP1, PTPN11, FGF4, ERCC1, NOTCH2, ELOC, IKZF1, PRKN, GRIN2A, IDH2, REL, RAD51C, MET, FRS2, HGF, MED12, H3C4, MST1, JAK3, FANCF, SOX10, ARID1A, NF1, RAD51B, YES1, RBM10, KMT2D, PIM1, H3-5, FANCD2, GEN1, CHD4, IDH1, BIRC3, ASXL2, MSH2, GPS2, RET, RECQL4, PREX2, PDK1, IFNGR1, ICOSLG, POLE, FGF10, ANKRD26, IGF1R, TNFAIP3, FAS, NCOR1, ARID1B, CCN6, RYBP, BCL10, PPARG, PMS1, H3C1, STK11, MDM4, INPP4B, MAP3K1, TOP2A, CRLF2, MYOD1, RAC1, CALR, RIT1, FANCA, HLA-B, NPM1, JUN, GREM1, EMSY, DICER1, GNA11, NOTCH3, SOX2, CD276, TMEM127, PIK3R2, SLX4, MCL1, ARID2, MDM2, NUP93, STAT3, PRSS8, FOXA1, SDHC, DAXX, EIF1AX, TRAF2, ABL2, CD74, ADGRA2, DNAJB1, YAP1, SETD2, FGFR3, MITF, H3C7, XIAP, GATA6, CDK4, MEN1, TBX3, FGF14, PPP6C, NKX2-1, FLT3, POLD1, MGA, CCND3, STAT5B, CDKN1A, FANCL, RAB35, CYLD, KIF5B, BTG1, TERT, RARA, PAX3, PAK1, GNAQ, RAD52, H3-3B, H3C3, GNAS, BTK, BBC3, PTCH1, FLT4, EPHA3, FBXW7, GID4, MAP3K14, SMAD4, IL7R, PLCG2, RAD51D, CCND2, EPCAM, GATA4, KMT2C, DIS3, PBRM1, AR, NSD1, QKI, BRIP1, TSC1, NTRK1, PTPRT, PDCD1LG2, BRCA1, LMO1, ZRSR2, STAT5A, CIC, PNRC1, CSF3R, CRKL, KLF4, COP1, GATA1, EGFR, SUZ12, KDM5A, SF3B1, ETS1, ZNF217, FGFR1, CSF1R, PAX5, DDX41, MYC, CDK8, CBL, NUTM1, TET2, CXCR4, ALK, SDHD, CCND1, RB1, CREBBP, ETV6, CTNNA1, ETV4, APC, PRDM1, CTNNB1, SOX9, BMPR1A, HLA-A, RHEB, ERBB2, SPOP, HOXB13, SYK, RHOA, PAX7, PLK2, RAF1, RPS6KB1, IGF1, XRCC2, FGF19, EED, MSH6, PDPK1, CD79B, LATS1, GNA13, ID3, NKX3-1, KDM5C, SRSF2, GLI1, AKT2, PAK3, PIK3CB, NEGR1, ACVR1B, AKT1, PMAIP1, NOTCH4, MAP2K4, CENPA, ESR1, AXIN2, ERBB4, CDK12, IRS1, NTRK2, FGF5, TNFRSF14, ZFHX3, CBFB, BCR, EZH2, IRF2, MYCN, GATA2, CSNK1A1, RAD51, INSR, SMO, MAGI2, H3C8, SMC3, SPTA1, SMARCB1, ERCC4, NCOA3, ERCC2, SHQ1, KLHL6, MDC1, BRCA2, AURKA, RPS6KB2, H3C15, TFRC, MAP3K4, ERRFI1, GSK3B, CD79A, FANCE, IGF2, SETBP1, PALB2, ANKRD11, FLI1, TP63, AURKB, BCOR, HNF1A, SDHAF2, FGF1, HSD3B1, FUBP1, PDCD1, CDKN2B, MAPK1, H1-2, EP300, CEBPA, TGFBR2, INPP4A, MTOR, SOCS1, DOT1L, RASA1, INHBA
Column: ccr-23-1789_supplementary_table_s3_suppts3.xlsx-Supplementary_Table_3-Unnamed_1

Paper: PMC10982646
